Paper: PMC10039532 (part 3 of 4)
Gene lists read by software from the paper's tables and supplementary files (Rummagene). Names were converted to human gene symbols, whatever the organism studied; row order is not kept.

Column: 13148_2023_1462_MOESM6_ESM.xlsx-DNAm_on_Mild_vs_Modeate_Severe-Unnamed_8
Caption: gene expression (as an outcome). We observed 7 Gene-CpG associations for epithelial (Additional file **6**)  Additional file 6. List of UC-specific epithelial DNA methylation signatures at diagnosis associated with disease severity defined by PUCAI
Genes (33): GFOD1, RNF115, RASGRF1, PNLIPRP3, MEGF11, SCG5, B4GALT3, NCOR2, TAOK3, XRCC6, PGM1, DENND1A, OR52B4, ZFPM2, ZNF462, VIT, IL36A, CDH26, FRAS1, SSU72, MPPED1, PTPRN2, AFF3, SLC39A9, ADAM7, FNDC3B, SLC8B1, NLRP8, SLC14A2, ACP3, HTR3E, RBPMS, MEAF6

Column: 13148_2023_1462_MOESM6_ESM.xlsx-DNAm_on_Gene-Unnamed_9; 13148_2023_1462_MOESM6_ESM.xlsx-DNAm_on_Gene-Unnamed_13
Genes (6): SHANK2, TUB, PKIB, KHDRBS3, ACTA2, TSBP1

Column: 13148_2023_1462_MOESM4_ESM.xlsx-A_DNAm_on_UC-Unnamed_9
Caption: EWAS between UC at diagnosis (n = 211) and controls (n = 85) revealed 350**4**  Additional file 4. List of UC-specific fibroblast DNA methylation signatures and pathways
Genes (511): UNC5C, FAM53B, RAB11FIP2, DDX5, WDR1, SIM1, UBXN1, TNFAIP3, CLEC5A, KRTAP13-1, SLC23A3, TGFBR3, LAPTM4B, PCDH9, SLC4A10, KLHL29, CLSTN1, ANO7, PRELID3B, UBE2G1, CDR2, LCT, KCNK2, WBP1L, WAC, POU6F2, DUSP14, MSRA, PITX2, SEC22C, DENND2B, TBXAS1, MOSMO, PSMB9, SPTBN4, CENPP, NR3C2, SYNE2, ADAMTS6, ATIC, HOXC10, LSAMP, GMDS, NDUFB8, SPG21, MBOAT1, MB21D2, PARD3, PLA1A, SMAD3, ENTPD7, MSI2, NRIP3, COLGALT2, DDIAS, PPTC7, DCSTAMP, TP53BP2, IZUMO1R, PADI2, BCL2A1, USP3, NR2F6, CEP57L1, ABTB3, SLC44A1, SPATA13, B3GAT1, ARVCF, EXT1, TFCP2, PTDSS1, MAP4, PALM2AKAP2, CSMD2, NEK11, BCAP29, SYDE1, WHRN, STPG1, PCIF1, FOXN3, SORCS2, PDE10A, TMED10, PDE4D, MAP3K1, RYR3, ZNF710, MCF2L, SLIT3, PGCKA1, ACTL8, REXO2, VIPR2, AMD1, CDH13, ROBO4, SF3A2, STX7, FAM107B, SYTL1, CDH3, MGST1, PRKAG2, PACS1, VPS53, CAP1, SKI, KIF13B, MGA, ZNF800, ZBTB7A, FRMD4B, SLC5A5, CYP39A1, ADTRP, MCU, EHD4, ZNF219, BAG6, SURF4, UBE2E3, GNAL, TSPAN4, CLPB, MAML3, CD3G, ITPR1, FOXP1, B2M, PPIF, RAB27A, HHATL, DIP2C, CTNNA2, UBE2E2, SERPINA1, B4GALT5, GPC5, MAST2, ATG14, SIRAL1, ST3GAL1, MOGAT1, TAOK3, AKAP13, SH3GL2, RASSF1, CPT1A, LIMD1, RASGRP1, TNFSF13, RPTOR, ZMIZ1, URGCP, IQSEC1, ZNF462, ADORA1, MLH3, FOXD2, ARSB, PKD1L1, DSCAM, SALL1, KATNIP, PC, STON1-GTF2A1L, PEX5L, PRDM10, EPHA2, BCL11B, GARIN2, ZC3HAV1, ZNF804B, MRTFB, ABTB2, CANT1, HEXB, LDLRAD3, SEPHS2, ALOX5, ADGRF5, PITX1, AOAH, CFAP61, SLC12A6, ADGRV1, CDK17, FNBP1, STAT3, WWOX, PDE3A, CISH, HCRTR2, SNX8, MYLIP, SELENOS, KCNQ1, TJAP1, SLC39A10, IGSF23, USP2, MAK16, FAM151B, RASSF5, RERE, PLCG1, TRAF3IP2, HTT, PHF12, NFATC1, ATP2B1, SLC2A2, ZNRF1, STK17B, FSIP1, SKIC3, BACH2, IL1R1, PI4KB, NR5A2, ITGA6, NELL1, PPARA, FAM135A, NEIL3, HABP2, IQCK, SLC23A1, MADD, AHNAK, RIPOR3, RPS6KA2, MPRIP, TMEM126B, HDAC7, XPNPEP1, GREB1, CAPN9, LRTM1, STK32C, DNAJC18, HM13, CUTA, GAS7, PPFIA4, SLC17A8, COL11A2, CUEDC1, SLC1A7, FAM120C, TYRO3, BRSK2, ZP3, ARHGAP42, KLF13, SELENOV, CHST11, PTPRE, PTK2, TPCN1, CCDC40, XKR6, DERL1, RNF220, PTPRN2, BST2, OXCT1, CHN2, SORT1, FASLG, TXNRD2, MAML2, SERPINB6, CIMIP2C, RELL1, GRID1, PKM, TFCP2L1, TNIK, SP140L, BBX, ST3GAL2, MED1, BTBD9, NCK2, NSUN3, FLI1, DGKZ, ZNF3, CLDN15, FANCC, C8orf76, ESYT1, MALT1, KIZ, TG, SNCAIP, ETV6, EFR3A, RGS2, CD160, TPM3, IL20RA, CELSR1, NDUFA5, ADCK5, NOP9, ACOT7, SBNO2, DTNB, OAS3, RFC4, RGS6, CACNB2, PACSIN2, FYN, HPCAL1, DPH5, PRKCH, PTPRC, SND1, SNX5, TRIM61, APPBP2, TBC1D22A, ARPC2, NRP2, KMT2E, TMPRSS6, CNST, SORL1, SLC16A10, SAMD12, NCAM1, DNAH10, NMT1, MYO1E, MIDEAS, OR51B5, GOLM1, IL17RA, MR1, TKFC, SLC22A7, MKRN1, EXOC2, HLA-A, RAD18, COL25A1, KAZN, NRG2, KPNA6, TMEM9, TTC3, NEU4, ERLIN1, RAD51B, KCTD16, NCOA6, EDEM1, AGAP1, ARHGEF11, LYRM7, DARS1, PPM1H, CRISPLD2, TBL1XR1, TRAF3IP3, KCNK6, SATB1, PSMB8, FCRL5, CCDC69, ZSWIM1, CCSER2, LRRC74A, MTHFD1L, RNF122, GSG1L, VSTM2B, TMC5, POU2AF2, SKIDA1, UGT1A1, SLC17A1, TBCEL, HIVEP3, SLTM, ZIC1, GSTO1, PLCG2, MYPN, LRRC8C, CFAP20, GATA2, KRT23, BICD1, ATP11A, KMT2A, ACTA2, NOX4, CLSTN2, GPR75-ASB3, TRPM5, STX8, TSHZ2, SCNN1D, PSMD2, CACNA1C, HTR2B, TCTN2, ABCC3, TAP1, SOX5, FOXO3, NPFFR1, TBC1D8, HKDC1, UPF2, RYR2, KIAA0232, ATXN1, PRKN, PRKACB, MCTP2, FAM13A, WDFY1, PRTG, CDH23, MBL2, ACAN, DAPK2, TAS2R19, KCNAB2, FEZ2, DYRK1A, DSTYK, EHMT2, PARD3B, MACC1, RBPJ, MYCBP2, LGALS8, HMGA1, ZNF695, LMAN1, SEMA4B, KIF17, PFDN1, LLGL2, PICALM, ZNF490, TELO2, ETS1, NEK10, ZNF423, NFIX, NPHP1, PLXNC1, MFAP5, AGO2, TRIM4, SPMIP2, RUVBL1, MYLK, B4GALT3, CMIP, SYNDIG1L, TRIP4, TIAM1, CAPZB, CLPTM1L, MTA3, SLC28A3, GPR35, COL19A1, EHMT1, GLIS3, KIAA0319L, RAB3B, LRRC9, ARF1, HIP1, SCN5A, SLC9A8, ANKRD13A, HIF1A, KHDC4, AOPEP, NUP107, VAV3, ARHGAP30, DENND6A, HDAC1, PIK3AP1, LPP, ZBTB16, NCKAP5, PGLYRP4, VPS13D, MLLT3, HSD17B6, SYNPO2, PTPN1, IGF1R, NRP1, SUGT1, CDC16, GLI2

Column: 13148_2023_1462_MOESM4_ESM.xlsx-B_DNAm_on_Gene-Unnamed_19
Caption: EWAS between UC at diagnosis (n = 211) and controls (n = 85) revealed 350**4**  Additional file 4. List of UC-specific fibroblast DNA methylation signatures and pathways
Genes (270): CMIP, DNAJC18, SKI, LGALS8, PPTC7, PLCG2, NR5A2, STON1-GTF2A1L, USP3, SERPINB6, MB21D2, TAP1, VPS53, CUEDC1, CCDC69, KATNIP, TAOK3, SLIT3, PARD3B, CACNA1C, KIAA0232, CDC16, RIPOR3, LYRM7, SELENOS, EHMT1, B2M, NR2F6, VSTM2B, SMAD3, TRPM5, MYPN, CDH3, SYNE2, MYCBP2, NMT1, FAM13A, IQSEC1, DENND2B, CENPP, FAM135A, MLH3, HIVEP3, SNX5, NCK2, DGKZ, DYRK1A, PALM2AKAP2, TRIM4, BBX, CTNNA2, WWOX, BCL11B, IL1R1, RUVBL1, KLHL29, CNST, DENND6A, CDK17, MCU, MYO1E, WDFY1, EHMT2, ARPC2, EDEM1, PFDN1, DERL1, SYDE1, ARHGEF11, PLXNC1, AKAP13, CUTA, FOXN3, CLPTM1L, WHRN, SLC16A10, NPHP1, CLSTN1, PRDM10, TGFBR3, DPH5, FAM151B, PTPN1, ARHGAP30, MTA3, ZNF423, PPFIA4, ATIC, TBL1XR1, DCSTAMP, RERE, XPNPEP1, KIF13B, CRISPLD2, NRP1, PPM1H, DAPK2, AOPEP, FAM120C, TNFAIP3, BST2, PRKACB, ARHGAP42, NCOA6, RAD18, APPBP2, CLPB, TMED10, FEZ2, HDAC7, SLC23A1, TRAF3IP2, RBPJ, MAST2, PHF12, RPTOR, KHDC4, SLC28A3, UPF2, FRMD4B, HTT, SNX8, AGAP1, MSI2, CYP39A1, RASGRP1, SLC12A6, FLI1, OAS3, B3GAT1, C8orf76, MALT1, KIAA0319L, MED1, B4GALT5, PGLYRP4, ROBO4, RGS6, CDH13, TYRO3, PLA1A, MR1, TRIP4, MADD, MBOAT1, RPS6KA2, NOX4, ZC3HAV1, CPT1A, ST3GAL1, ATXN1, SLC44A1, SPATA13, DARS1, HIP1, HABP2, ZMIZ1, CLEC5A, CLSTN2, CAP1, TP53BP2, PTK2, GLI2, NEIL3, GAS7, LPP, TBC1D22A, PKD1L1, LRRC8C, IGF1R, NRG2, PARD3, EXT1, SKIC3, ADORA1, MRTFB, RASSF1, ARSB, ATP2B1, MLLT3, ZNRF1, STPG1, CCSER2, DTNB, ADAMTS6, FANCC, SERPINA1, SYTL1, HSD17B6, BCAP29, ABCC3, TSHZ2, FAM53B, MKRN1, RAB11FIP2, GMDS, PICALM, REXO2, MTHFD1L, MAML2, MIDEAS, RAB27A, CD3G, MOSMO, SORCS2, TMEM126B, ITGA6, MYLK, EFR3A, SLC22A7, STK17B, LIMD1, PACS1, RASSF5, ZSWIM1, TNIK, CHST11, WAC, LMAN1, UBXN1, ARF1, KPNA6, PCIF1, FYN, BACH2, EXOC2, ERLIN1, GSTO1, STX7, ST3GAL2, PDE4D, UNC5C, PSMB8, TMC5, ZNF462, PTPRC, BRSK2, PSMD2, PRKCH, SIRAL1, NRIP3, WDR1, KAZN, FOXO3, STX8, CD160, PITX2, ETS1, CAPN9, KLF13, MGST1, HDAC1, PSMB9, VPS13D, PC, XKR6, TPCN1, DIP2C, SORT1, FASLG, LDLRAD3, MYLIP, TRAF3IP3, GPC5, NEK11, SP140L, MAML3, TG, TXNRD2, SND1

Column: 13148_2023_1462_MOESM4_ESM.xlsx-B_DNAm_on_Gene-Unnamed_20
Caption: EWAS between UC at diagnosis (n = 211) and controls (n = 85) revealed 350**4**  Additional file 4. List of UC-specific fibroblast DNA methylation signatures and pathways
Genes (268): TMC5, PPM1H, TAP1, CYP39A1, TNIK, TSHZ2, PHF12, MAML2, KIAA0319L, TAOK3, SPATA13, NCK2, B4GALT5, KIF13B, FAM135A, SKIC3, ST3GAL2, PLCG2, PLA1A, B2M, WWOX, SLC28A3, VSTM2B, BCL11B, TYRO3, ARSB, CUEDC1, RAD18, MLH3, ZNF462, GMDS, RGS6, MKRN1, TMEM126B, UNC5C, MYCBP2, LYRM7, KIAA0232, FLI1, DERL1, FAM13A, PICALM, ERLIN1, SERPINA1, PKD1L1, B3GAT1, RAB27A, KPNA6, KLHL29, XKR6, MLLT3, ITGA6, PSMB8, UBXN1, LIMD1, EFR3A, RAB11FIP2, IQSEC1, DTNB, ARHGAP42, ADORA1, BACH2, ZNF423, FRMD4B, CCDC69, NR2F6, BRSK2, DNAJC18, VPS13D, ABCC3, MARS1, FANCC, LDLRAD3, NCOA6, FOXN3, CLPTM1L, SND1, LMAN1, DYRK1A, MYLK, MTA3, ARHGEF11, NEK11, FAM53B, KATNIP, HTT, MALT1, ROBO4, DCSTAMP, SMAD3, CDH3, ETS1, EDEM1, PSMD2, KHDC4, PTPN1, WAC, PARD3, MAST2, SNX5, CNST, ARPC2, SKI, CUTA, EXOC2, TRPM5, HIVEP3, CLSTN1, ST3GAL1, RPTOR, FYN, FAM120C, RASSF1, SNX8, NEIL3, TBC1D22A, SLC12A6, HSD17B6, PPTC7, SLC16A10, TRAF3IP2, MCU, CAP1, PFDN1, SELENOS, TPCN1, GPC5, TRIP4, XPNPEP1, SLC44A1, CAPN9, MGST1, STPG1, REXO2, ZC3HAV1, KLF13, PSMB9, RPS6KA2, KAZN, CD3G, SORT1, PC, STX7, PRKACB, TG, PPFIA4, MYPN, STK17B, FAM151B, CDK17, DARS1, TGFBR3, BCAP29, CACNA1C, ZMIZ1, CLEC5A, DIP2C, CENPP, MYLIP, DGKZ, PDE4D, CDH13, RASGRP1, TBL1XR1, ZSWIM1, SLC23A1, WHRN, CPT1A, ZNRF1, AKAP13, MBOAT1, TNFAIP3, RERE, USP3, UPF2, MB21D2, SLC22A7, AOPEP, MADD, CLSTN2, C8orf76, STX8, MSI2, ADAMTS6, ATXN1, ARHGAP30, ATP2B1, DAPK2, SIRAL1, GLI2, TMED10, PGLYRP4, PLXNC1, HDAC1, PARD3B, TP53BP2, BST2, ARF1, LPP, EHMT1, NR5A2, TRIM4, DENND2B, SYDE1, LRRC8C, CLPB, HIP1, SYNE2, CMIP, EHMT2, CRISPLD2, MTHFD1L, PCIF1, GAS7, HDAC7, ATIC, MRTFB, FOXO3, PITX2, MED1, FEZ2, IL1R1, SORCS2, NMT1, PTK2, GSTO1, RIPOR3, CCSER2, MIDEAS, WDR1, CD160, MOSMO, AGAP1, BBX, MYO1E, PRDM10, TXNRD2, DENND6A, RBPJ, NOX4, NPHP1, PRKCH, SP140L, SERPINB6, APPBP2, NRG2, CHST11, IGF1R, FASLG, MR1, SYTL1, CTNNA2, CDC16, HABP2, DPH5, EXT1, MAML3, NRP1, PTPRC, NRIP3, WDFY1, LGALS8, PACS1, VPS53, RUVBL1, SLIT3, OAS3, TRAF3IP3

Column: 13148_2023_1462_MOESM4_ESM.xlsx-B_DNAm_on_Gene-Unnamed_23
Caption: EWAS between UC at diagnosis (n = 211) and controls (n = 85) revealed 350**4**  Additional file 4. List of UC-specific fibroblast DNA methylation signatures and pathways
Genes (269): FEZ2, HDAC7, ATXN1, SLC22A7, WDR1, EXOC2, LRRC8C, B2M, MAST2, FANCC, MRTFB, SLC44A1, MTHFD1L, WDFY1, SND1, PSMB8, CHST11, MIDEAS, C8orf76, MALT1, RPTOR, PTK2, PPM1H, CLEC5A, PTPN1, CENPP, RAB27A, PHF12, ROBO4, RAB11FIP2, MTA3, ETS1, ST3GAL2, FLI1, EXT1, SERPINB6, CDK17, TYRO3, MYO1E, GMDS, CLSTN2, XKR6, STON1-GTF2A1L, UPF2, GSTO1, PRKCH, TMEM126B, DARS1, UBXN1, RUVBL1, RGS6, DAPK2, KAZN, OAS3, ZNF462, STX8, FAM53B, SMAD3, STX7, PARD3, FYN, PLXNC1, ZMIZ1, TAOK3, TNFAIP3, TAP1, CNST, ARHGEF11, SERPINA1, PACS1, KATNIP, CDH13, KLHL29, FAM151B, DENND6A, SLIT3, TRIM4, TBC1D22A, CDH3, MARS1, NCOA6, CYP39A1, NR5A2, TNIK, TBL1XR1, PSMD2, LDLRAD3, CLPB, MKRN1, DERL1, LPP, CDC16, SORT1, SNX8, MED1, NR2F6, NRP1, LGALS8, GAS7, B3GAT1, TMED10, LYRM7, DGKZ, SYNE2, PICALM, CUEDC1, KLF13, PITX2, SKIC3, ADORA1, CLSTN1, CMIP, MADD, MGST1, TGFBR3, PSMB9, TSHZ2, ARHGAP30, BBX, AOPEP, NCK2, SORCS2, REXO2, RBPJ, AKAP13, PARD3B, CTNNA2, KPNA6, PCIF1, CAPN9, MYCBP2, SP140L, BACH2, WAC, ZC3HAV1, UNC5C, DENND2B, MB21D2, BCL11B, FOXN3, TMC5, RASSF1, EHMT1, VSTM2B, PRDM10, ARHGAP42, PLCG2, KHDC4, CD3G, ADAMTS6, DYRK1A, BST2, MCU, SYDE1, RIPOR3, SIRAL1, MAML2, MOSMO, WHRN, PRKACB, RERE, KIAA0319L, EDEM1, GPC5, PKD1L1, BCAP29, TRAF3IP3, HSD17B6, HIVEP3, RAD18, HDAC1, ABCC3, DPH5, FRMD4B, FASLG, DCSTAMP, CUTA, PGLYRP4, PDE4D, DIP2C, MBOAT1, GLI2, VPS13D, TRAF3IP2, MYPN, CRISPLD2, CLPTM1L, SLC12A6, ARPC2, CCSER2, SLC28A3, FAM135A, TPCN1, TRIP4, FAM13A, B4GALT5, USP3, IGF1R, LMAN1, IQSEC1, ARSB, ARF1, TG, MYLIP, SLC23A1, PC, CD160, NOX4, MLH3, MYLK, XPNPEP1, NRIP3, WWOX, VPS53, AGAP1, MR1, SYTL1, ST3GAL1, CCDC69, STK17B, TRPM5, TXNRD2, HABP2, MLLT3, SLC16A10, SKI, ZSWIM1, KIAA0232, CACNA1C, MAML3, ATIC, TP53BP2, NEK11, NRG2, FOXO3, PLA1A, KIF13B, IL1R1, EFR3A, ZNF423, ZNRF1, PPTC7, ERLIN1, SNX5, BRSK2, RASGRP1, PTPRC, APPBP2, SELENOS, ITGA6, CAP1, PPFIA4, NPHP1, NMT1, MSI2, PFDN1, CPT1A, NEIL3, DNAJC18, EHMT2, LIMD1, ATP2B1, STPG1, HTT, DTNB, RPS6KA2, SPATA13, HIP1, FAM120C

Column: 13148_2023_1462_MOESM4_ESM.xlsx-C_Gene_on_UC-Unnamed_7
Caption: EWAS between UC at diagnosis (n = 211) and controls (n = 85) revealed 350**4**  Additional file 4. List of UC-specific fibroblast DNA methylation signatures and pathways
Genes (213): BCAP29, SLC12A6, MBOAT1, CD3G, MGST1, TNIK, RGS6, APPBP2, SIRAL1, WHRN, LDLRAD3, SLIT3, SLC16A10, FANCC, PRKACB, TYRO3, PPM1H, MAST2, TBL1XR1, TBC1D22A, SORT1, RPS6KA2, ITGA6, WDR1, FOXO3, TGFBR3, NPHP1, NRG2, HSD17B6, CTNNA2, NMT1, PARD3B, CAP1, DPH5, MYLK, SP140L, NR5A2, IGF1R, WAC, CNST, KHDC4, CDK17, KIAA0232, MRTFB, FLI1, PSMB8, ST3GAL1, XPNPEP1, USP3, PPFIA4, PSMD2, MSI2, MARS1, PKD1L1, GLI2, MTHFD1L, PICALM, TSHZ2, SELENOS, ETS1, PCIF1, MIDEAS, ARF1, FEZ2, AOPEP, KLHL29, SERPINA1, NCOA6, FAM120C, TG, PTPN1, RAB11FIP2, DIP2C, MADD, MTA3, CLPB, MYO1E, SLC28A3, MYLIP, PPTC7, EXT1, STK17B, DENND6A, CDH3, SYDE1, STX7, WWOX, LGALS8, NEK11, CD160, GSTO1, EHMT2, CACNA1C, DENND2B, ARPC2, CUTA, UPF2, MAML3, FAM135A, B3GAT1, SPATA13, CLSTN1, DYRK1A, ZMIZ1, CCSER2, SNX8, MAML2, CPT1A, SYNE2, ARHGAP30, DGKZ, XKR6, HDAC7, ATP2B1, ARHGAP42, ADORA1, LMAN1, PRDM10, SNX5, CCDC69, SLC44A1, KPNA6, PLA1A, ATIC, ABCC3, CDC16, RASSF1, ARSB, RUVBL1, WDFY1, TPCN1, OAS3, ZC3HAV1, FASLG, PTK2, TRIP4, KIAA0319L, C8orf76, PFDN1, FAM13A, SORCS2, EFR3A, TMC5, HABP2, RAB27A, PLXNC1, TNFAIP3, ROBO4, NEIL3, MB21D2, MED1, DARS1, DAPK2, TRPM5, CLEC5A, ZSWIM1, MR1, EDEM1, ERLIN1, HIVEP3, SKIC3, AGAP1, MCU, BRSK2, KAZN, PACS1, STX8, SND1, CHST11, CDH13, CLSTN2, CAPN9, MYCBP2, HTT, PSMB9, LIMD1, NOX4, GAS7, MYPN, UBXN1, KIF13B, ZNRF1, ATXN1, IQSEC1, IL1R1, NCK2, ADAMTS6, PDE4D, RPTOR, KLF13, PTPRC, LPP, SYTL1, SLC22A7, GMDS, BCL11B, ARHGEF11, CUEDC1, GPC5, LYRM7, MLH3, VSTM2B, FYN, CENPP, DERL1, RBPJ, FOXN3, TAP1, CLPTM1L, HIP1, KATNIP, NRP1, AKAP13

Column: 13148_2023_1462_MOESM10_ESM.xlsx-colectomy_all-Unnamed_9
Caption: Additional file 10. List of UC-specific immune cells DNA methylation signatures at diagnosis associated with colectomy through two years
Genes (173): SLC47A2, UCP2, ZBTB25, USP9X, DIS3L2, CYFIP1, PTPRN2, PROSER2, RASA1, FOXK2, UQCR10, MARK2, ARF3, GLO1, UCK1, ICOSLG, POC1B, SNX5, ZFHX2, AAR2, NANOG, TAMM41, ZNF791, FILIP1, MYO1B, ANKFY1, ZDHHC2, PPARGC1B, ARL2BP, LIMS1, TJP2, EXT1, XXYLT1, PLEKHG1, KCNQ4, ZBP1, LCMT2, RHOBTB1, WRAP73, ADD1, CYP51A1, POP4, ARL16, QTGAL, SAXO5, CTNNBL1, MAPK8IP3, DIP2C, KRT26, ZBTB14, VGLL4, NEDD4L, CHPT1, ZFAND5, PLA2G2C, PKNOX2, PARD3, RNF13, CSNK1G2, RXRB, CLIC5, KIF13A, NECAB3, UTP14C, HIP1, C8orf44-SGK3, SLC26A11, TTLL11, USP49, PITPNM2, TAS1R2, ZC3H3, SET, PRMT9, CLEC16A, CYP3A7, TXNRD3, VEPH1, ATXN7, DRC9, MCEE, LARP1B, FOXN3, MTMR2, FGF8, UCHL1, OBSCN, ZCCHC14, ACE, UBA5, PGBD5, CHIT1, OSBPL8, TNS3, FUBP1, ALDH16A1, ZNF83, CTR9, ATP6V1C2, BGN, MYRIP, GPATCH2L, AACS, PBX3, TSHR, ZDHHC23, ZNF230, RUNX2, LDHA, NUDCD1, DPY19L4, NUMB, FASTKD3, ID3, POU2F2, SS18L1, FSTL4, PIGG, ANXA6, OS9, PRDM16, DHRS12, MICOS10-NBL1, ZC3H14, MAVS, TUFT1, ANKK1, CEP120, RGMB, OR1A1, SLC1A7, TBC1D3H, HTT, ALKBH3, LRP8, OSBPL5, HMBOX1, FAM114A2, RASGEF1B, RAP1GAP2, TRMT44, IGSF11, SMCO2, LYPD4, C10orf88, IARS1, ELP5, PTPRF, MAN1A2, EIF2B3, FN1, PFN4, GRM8, DHX29, ZDHHC19, TMEM71, NAV2, TAX1BP1, TNRC6C, PRKAG2, FHIP1A, FBXL2, SHC4, AKAP13, SKA2, MOBP, DIPK2A, DNAJC8, MYH4, ETFBKMT, ATP13A2, STRA6, SLC12A7

Column: 13148_2023_1462_MOESM10_ESM.xlsx-colectomy_all_-_DNAm_on_Gene-Unnamed_19; 13148_2023_1462_MOESM10_ESM.xlsx-colectomy_all_-_DNAm_on_Gene-Unnamed_22
Caption: Additional file 10. List of UC-specific immune cells DNA methylation signatures at diagnosis associated with colectomy through two years
Genes (10): PLEKHG1, EXT1, POU2F2, ZNF83, POC1B, C10orf88, HTT, MAN1A2, RAP1GAP2, OBSCN

Column: 13148_2023_1462_MOESM10_ESM.xlsx-severe_UC_-_colectomy-Unnamed_9
Caption: Additional file 10. List of UC-specific immune cells DNA methylation signatures at diagnosis associated with colectomy through two years
Genes (40): SMCO2, LDHA, KANSL1, ZHX2, MICOS10-NBL1, CEP120, UBE2Q2, HSPBAP1, LIMS1, CYP3A7, MCEE, ST3GAL1, MARK2, TUFT1, NAV2, ACE, LHFPL5, RHOBTB1, GET4, LPCAT1, ALDH16A1, DIP2C, AKR1C1, FOXN3, SLC47A2, MIB2, TAS1R2, UCP2, LSS, MYO1E, TIAM2, MGMT, GPATCH2L, PARD3, ALKBH3, ZDHHC23, LARP1B, PBX3, NEDD4L, ARL2BP

Column: 13148_2023_1462_MOESM9_ESM.xlsx-colectomy_all-Unnamed_9
Caption: underwent colectomy (n = 24; Fig. 4b; Additional file 1: Fig. S11). We identified 8**9**  Additional file 9. List of UC-specific epithelial DNA methylation signatures at diagnosis associated with colectomy at two years
Genes (54): PTPRN2, JARID2, ZNF814, MMP17, SNX33, LARP4B, KCND2, SLC39A9, CHTF18, DNPEP, HTR3E, SMARCA2, GPR176, LDB2, NYAP2, MEAK7, NSUN4, HDAC4, MAP2K5, TMEM80, C1QL3, PIGQ, ARAP2, METTL16, LDLRAD4, KLF12, TAOK3, DDX24, UVSSA, HS2ST1, ITPR3, ACOX1, MAD1L1, WDR33, TCF7L2, MLLT6, PARM1, TCTN1, SSU72, GAK, BEST2, MDN1, B4GALNT3, ZNF83, FNTB, PTPRA, ATL3, MOGAT3, ARHGEF3, DTL, B4GALT3, SULF2, TCF20, CDH26

Column: 13148_2023_1462_MOESM9_ESM.xlsx-colectomy_all_-_DNAm_on_Gene-Unnamed_9
Genes (15): ZNF83, MAP2K5, LDLRAD4, MAD1L1, TMEM80, FNTB, CHTF18, JARID2, LARP4B, SMARCA2, BEST2, MLLT6, NSUN4, HDAC4, SNX33

Column: 13148_2023_1462_MOESM9_ESM.xlsx-colectomy_all_-_DNAm_on_Gene-Unnamed_12
Genes (14): JARID2, SNX33, BEST2, HDAC4, SMARCA2, MAP2K5, NSUN4, LDLRAD4, ZNF83, LARP4B, TMEM80, MAD1L1, CHTF18, FNTB

Column: 13148_2023_1462_MOESM7_ESM.xlsx-Mild_vs_Moderate_Severe-Unnamed_9
Caption: (as a predictor) are associated with nearby gene expression (as an outcome). We observed **7**  Additional file 7. List of UC-specific immune cells DNA methylation signatures at diagnosis associated with disease severity defined by PUCAI
Genes (80): GRP, LENG9, PGLS, TRERF1, CHTOP, PKIB, SUN2, NCOA2, MYO7A, USP46, SEC24D, CLASP1, SMTNL2, FOCAD, CASP6, SHANK2, ZFP62, GMDS, HLA-DPB1, TOM1L1, DLC1, PACSIN2, PRLR, SEC24B, COL4A2, OR52E8, ACTA2, DCP1A, USP22, IAH1, ERAP2, MACF1, SEL1L3, USP34, KCNG3, TUB, NFKB1, FAM193A, TET1, ZSWIM4, HDAC7, ZZEF1, SMG6, CNNM4, ING1, SFSWAP, VARS1, GAB2, WDR46, KDELR3, VPS8, CEP192, SNX29, IRX5, HDAC4, VIT, PIP5K1B, URB2, ARSI, TSBP1, KANK4, KHDRBS3, FANCA, ATRNL1, NBPF1, TCF4, MSANTD1, ATP9B, PIAS2, GNA12, COL8A1, IGFBP6, PKMYT1, SDC3, ADAM10, PLOD1, PTPRN2, NFATC1, PLCH1, ARID5B

Column: 13148_2023_1462_MOESM7_ESM.xlsx-DNAm_on_Gene-Unnamed_9
Genes (12): HLA-DPB1, FOCAD, PKIB, USP46, DCP1A, TET1, SDC3, USP22, IGFBP6, SHANK2, ARSI, TSBP1

Column: 13148_2023_1462_MOESM7_ESM.xlsx-DNAm_on_Gene-Unnamed_12
Genes (11): USP46, USP22, TSBP1, SDC3, IGFBP6, SHANK2, HLA-DPB1, TET1, FOCAD, ARSI, PKIB

Column: 13148_2023_1462_MOESM3_ESM.xlsx-A_DNAm_on_UC-Unnamed_9
Caption: EWAS between UC at diagnosis (n = 211) and controls (n = 85) revealed **3**  Additional file 3. List of UC-specific immune cells DNA methylation signatures and pathways
Genes (1213): UBE2H, KHDRBS3, ZFPM1, BDH1, MCM9, FANCC, CLMB, CEP128, PLA2G12B, EXT2, SETD3, TNS3, MAP3K7, PIK3IP1, MCPH1, DOHH, FGB, ACACA, MTMR6, CFAP20DC, UBD, CARD11, PPP1R3A, FBXO32, RAB21, UBE3D, CLIC3, UBE4B, DUSP14, C5orf63, ABCB9, PRDM16, ATP2A3, CEP250, GNRH1, GSG1, SDK1, CDH23, TBC1D1, ZC3H12A, ANO6, GIGYF2, HBP1, HDAC10, AFF3, PDXK, SATB1, F10, CBR1, DNTT, TCAP, FAM174B, ZNF778, RYR3, FOXD2, FMNL1, ENPEP, RABGAP1L, SLC17A9, TCF12, RASAL1, CMAS, RASSF8, BSPRY, MBNL2, AGO4, CCDC18, TXNDC8, NCOA7, H6PD, RBL2, HLA-F, UBE2K, SLC7A1, PHACTR4, EAF2, FEZ2, KIF13A, SCN3A, SESN1, DNAJC3, SHROOM2, ARNT2, PACSIN2, SLC25A47, POLK, PARD3, ANKH, RABL6, TG, MSH3, SLC17A1, PLB1, COQ8B, INTS6, ANAPC10, RTN4RL1, PDSS2, RBM47, L3MBTL1, ZDHHC14, ZKSCAN8, DAGLB, KCNJ13, ITPR2, HTR6, CFDP1, FUBP3, OTOG, CRIM1, MPZL1, PARP11, SOCS5, SLC16A3, SLC9D1, CEP152, CRAMP1, ZNF48, ANKRD53, URB1, TRPS1, SLA, ATXN10, GOLGA1, ATP6V0E2, ARHGAP18, PLCB1, HECA, SET, TTLL11, DCST1, GAB1, TTC39C, PDE10A, ERN1, OGDH, LMO4, TYRO3, TRAF5, PIP4K2B, BRME1, SCYL3, LYST, REP15, PRRC2B, NCKAP1, CEP76, PACS1, TAS2R39, GNGT2, PRAM1, VPS13D, ITPKB, SNX30, BICRAL, CRB1, DSCAML1, TMC8, LLGL2, CPNE2, TRAF3IP3, MALRD1, MEOX1, PTPRJ, SCNN1D, USP53, CTSK, FES, SRBD1, SPATA25, UNC5CL, NLRC5, RNLS, RXRA, BTBD18, IL23R, MLLT3, FAM151B, PGM1, NSUN3, LARGE1, ATG14, RPTOR, IFT140, SLIT3, GALNT10, SLC68A1, GMDS, SEPHS2, INO80, VAV3, ZNF276, SLC35B4, HDAC7, ARHGEF37, METTL14, TMEM9, OXR1, POMGNT1, METTL15, FYN, KIAA0930, PLXNA1, TBCEL, ARHGEF3, LZTFL1, PCNT, RNF121, KHDC4, METRNL, PITX2, MBP, SOS1, EIF3L, LRRC66, CISH, WDR20, TNRC6B, FIS1, SERINC5, GLTPD2, PSMD11, TMEM240, MOSMO, RAD51B, CTBP1, PPP4R1, USP20, MAPK3, DHX30, WNK1, UHRF1, TBC1D16, LRCH1, USP2, ATXN7L1, ZNF3, BICD1, ZBTB20, ZNF608, ATOH8, DGKG, FERMT1, DGKQ, NSD1, ST6GALNAC6, RPS4X, NAPSA, FRMD4A, NRXN1, CWF19L2, ARHGAP26, U2AF2, SUGT1, PEAK1, CORO1C, TBC1D22A, BLOC1S5, GNPDA1, PPP1R37, TJAP1, RAB8B, AK1, SIK3, SERPINB6, PDGFD, ERI3, PDGFRA, BMP7, ARHGDIB, RFC4, CTNNBIP1, POFUT2, RAB11FIP3, PLK3, MYOM3, LAMC2, GPR75-ASB3, TMEM43, MSRA, EIPR1, PELP1, SLC25A12, FMN1, STAG3, SLC37A4, PTPRK, PEX14, DOC2A, TIGIT, SKIL, SLC22A1, ASB5, CTLA4, NRP2, PDE4D, CAPN15, PRELID3B, RBPJ, TMEM243, TM9SF3, GARRE1, DIABLO, CDKAL1, MAP4K4, B3GNT2, RAD18, UVRAG, STK39, BTBD9, KATNAL1, SH3GL1, NSMCE2, LIMD1, CD3D, PKM, CLSTN1, AK6, TBC1D2, PWWP2B, B2M, ANXA6, ST6GALNAC4, MRPS27, B4GALT5, WDR62, INPP5A, TUBA1C, PCED1B, CALML5, FGD3, SDCCAG8, WNT9B, VCAM1, EHMT2, AKAP12, NDRG1, IRF1, ITGB5, RNF213, IQCJ, FAM13C, CPED1, NRGN, CLYBL, ATIC, FAM107B, VPS33A, DST, TTF2, RGS3, REEP5, AP2S1, TRAPPC9, HIPK2, EEIG1, RAF1, MYO1D, ANKRD6, ADGRD1, RASA2, PRKD1, PPP3CA, CPEB4, ZC3H7B, TAB1, SFMBT2, IQSEC3, ENTREP1, CIAO2B, KLHL29, VWCE, OLA1, MICU1, SNX9, MPRIP, ASTE1, LAPTM4A, KDM6A, WAC, ATXN1, PITPNC1, DDX5, DEPP1, APOC3, SPATA13, ZMYND12, GAK, FOXK1, STARD3, OSER1, SV2C, ST3GAL2, KCNK5, PSMD13, MS4A6A, CDHR5, TAGLN3, NAV2, METTL22, AGPAT3, WWC2, CLIP3, TPCN1, GNG12, BCAS3, DYNLT5, EFCAB11, AOAH, KHK, SORBS2, ADORA2A, LRRC43, XPO6, BICD2, C2CD3, RRBP1, SOX6, KIZ, TMC1, SCAF8, TMIGD1, LRRC36, RFX8, DEAF1, LY6G5C, FOXP1, CCL25, GLCCI1, FARP2, ANLN, RAB3GAP1, ABCC3, LRRC74A, ZNF428, CARNMT1, PRKAR1B, DOK1, TMEM219, DAPK1, UBE2E2, PBX2, U2SURP, GLB1L2, MUTYH, ENTPD7, TTC6, HDAC9, ZNF710, UBASH3A, DNAH1, DOP1B, TMEM102, AKR1B15, KRT20, CUEDC1, MAU2, SLC28A3, TOM1, BANK1, TNFSF14, IL1R2, AFG1L, MAP3K5, CNNM2, DUSP16, CCNJL, SHOC2, IQSEC1, ARMC2, IQSEC2, RASA3, SNTG1, CERKL, DOT1L, ITFG1, PRPF6, SDE2, ABCG5, STARD13, NOD2, DENND4A, UGT1A1, CBFA2T3, MRPL54, SLC6A9, PSMB8, RBM39, NCSTN, TXNRD2, DGCR8, ANKRD11, SPAG6, FAM53B, KMT2E, KCNK2, RASSF5, CAMK2G, SPIDR, HIPK1, RABEP2, ASIC1, OVOL1, TGFB1, MYH7B, FLNB, ABHD17A, GATA3, CNST, SEL1L, SPOPL, TTN, TOM1L2, CTSS, MEF2C, SEC14L2, EMSY, CLPTM1L, ARHGAP44, CLCA2, SKI, PRR5L, ENTPD1, ETS1, INPP1, ALS2, PRICKLE1, SLC2A2, RTN4RL2, MAPK8IP3, HECTD4, SLC38A12, TSLIG3B, CACNB2, MED25, MAP10, RRM2, CCDC112, VTI1A, SORT1, H4C6, SP140L, HOXA4, CAMK1D, STK3, GPHN, PRRC2C, ETV3, SLC14A2, MINDY3, SMARCA4, ARMH3, DRC10, PTPRO, MINPP1, SLC39A10, LHPP, CDC16, SLC7A9, ATF6, CLIP4, MAK16, EVX1, POLR2B, HMGA1, DTX1, CABLES2, IL15RA, THSD7B, LRRC31, GGT1, EVL, FSTL4, AKAP13, KLHL22, DDX31, PPP2R5C, ARHGEF28, ATP11B, FAM219A, TNIK, CDK5RAP3, FOXP4, NLRP11, BAIAP2L1, SURF4, MGMT, LZIC, SKAP1, CEP57L1, POLE, EZH1, RASGRP1, CDK14, PARP16, CHURC1, ARHGEF16, CSMD3, THADA, WDR1, PALLD, PADI2, ART4, CTNNBL1, ANK3, RUNX3, AMBRA1, TRAF7, SCARB2, SLA2, SLC35D4, ZFHX3, TAP2, ETHE1, UBAC2, NOS1AP, ST6GALNAC3, TMCO4, SLC1A7, ROR1, CD7, SLC8A1, C12orf75, CREB3L2, TACC2, CHD1L, TBK1, LPP, NEXN, TRAPPC10, C11orf71, ARHGEF19, PSD4, CLDN15, ABCF1, CCDC57, PFDN1, TTC3, NDRG4, STK35, LPAR4, ZFPM2, PRKCA, THSD4, KLHL32, SNX25, TMEM86B, SLCO3A1, KCNAB2, PMPCA, SFXN3, OBSCN, CARMIL3, LMF1, NDUFS7, AMPH, MAST2, NEMP1, FUT8, ANKRD40, MNMIP1, ZNF721, GRAP2, ABL1, ZNF202, TRAK2, SPHK2, MTSS1, PTK2, SLC5A6, LRRC9, JARID2, SNX5, PRKN, PHRF1, UCHL5, RNF141, CAMK2D, CXCR6, CD6, AFG2A, CHD7, ASPG, RIC8B, NEK11, WWC1, XYLT1, TLR10, TXK, PTPRC, KCTD1, PTPN7, DAB2IP, PKP3, DAPP1, AMN1, FUBP1, AP1G1, TLR5, SHROOM3, LRRFIP2, ZNF219, CYFIP2, DGKD, SLC35H1, SLC16A4, ACOT7, FOXO1, GARIN2, LRRC46, MAT2B, CLN6, ZNRF1, SRSF3, LPCAT1, PTPRN2, TENM4, DEXI, SERPINF2, HIVEP3, FANK1, CD3E, RAB3B, CATSPERE, NEDD9, INPP4A, FOXK2, LRRC2, EPC1, RSPH1, FBXW7, NFATC1, LRP2, MICAL2, PDK2, CD247, SNX32, PSMA1, BCL11B, C21orf91, RORA, WWOX, CDR2, ARHGEF17, TCTN2, BIK, TAF2, TMEM65, AMDHD2, ZFAND3, STXBP6, MAP2K2, EYS, CCDC50, FARP1, AQP1, CLMN, SYDE1, KAZN, HTR2B, KIF26A, PTPN1, ADK, GFOD1, GPR65, CYLD, PITX1, CHIC2, ITCH, PPA2, KIRREL3, PLPP3, RAB27A, PITPNA, OSTM1, NFIB, ESCO2, CCDC47, ZNHIT1, OSBPL3, DNAH10, DISP1, LRP1, AHCYL2, WDR5, EGFR, SAMD14, SUMO3, DACH1, CABYR, PARP10, RIN1, SDHAF3, NT5DC1, WNT5A, SLC25A26, HLA-B, DYM, PSMG2, BLNK, GPR35, SLC2A13, CD47, PRDM10, FAM194C, RMI2, RPL19, RAB5C, TNFRSF1A, TMEM50B, SLC24A1, RSBN1L, ADCY9, PRIM2, ZMIZ1, CPM, CD177, SLFN5, CLNS1A, LCT, VAMP5, TMEM131, ASPSCR1, UCP3, CERK, PDCD6, GINS1, PSMD4, CLIC5, ETFB, KANSL3, HIVEP2, BTNL8, CDK13, FBXO21, ALOX5, PARM1, NKD1, MAP4, YIPF2, CCNY, SHQ1, RANBP3, MAN2A1, MYLK, GRIK2, SLC35D1, STRAP, STX8, NEU1, ADM2, MAEA, ECE2, PPP1R14B, TMBIM1, MYRF, CCDC149, DCUN1D2, CMIP, NR3C1, ENPP3, DTNB, C1QTNF7, EHD1, HPCAL1, ANPEP, KIAA1549, GCHFR, GSAP, AKNA, SF3A2, FGD4, NDEL1, PHTF2, CCDC88C, TCF4, IGF2BP2, MIDEAS, EXT1, CNR2, ANKFY1, CD302, MCF2L, SPTBN2, CALD1, LYRM7, MAP3K7CL, ARHGAP23, CLEC4A, NCOA2, PPP1R18, FBLN7, LPIN1, SDHA, SPG21, MEIS2, CHN2, C2, MAP3K1, LMNTD1, HBS1L, CLASP2, NXPE2, PUS10, VAC14, MIB2, SLC9A1, FBXO34, WNT7B, SLC17A8, GALNT2, GET4, CEP170, GALNT14, CEP63, TRERF1, ARRDC5, LAX1, ADCY3, IL21R, CSDE1, SH3RF1, ALDH4A1, CDC42SE2, LANCL2, RCCD1, ESM1, PPP6C, DLGAP4, TRIM2, TMEM213, CALM3, ZNF395, CIAO2A, UBR4, RERE, TNIP1, TBXAS1, FBXO31, SHB, ABCA8, ZNF140, KCNJ16, ARHGAP45, SLC10A7, GUF1, TNFRSF1B, ARHGAP30, ST14, CADM1, AGO2, DIO1, TAB2, AGAP1, RAB11FIP2, SMIM14, RHBDD1, ZNF512, SOAT2, TFCP2, C1orf198, MAML2, DNAJC18, PSAP, SEC14L1, PTP4A2, BCL2, CPT1A, CDH26, TNFAIP3, TMEM127, KSR2, TIMMDC1, NARS2, ZFP36, LAT, TGFBR3, ZBTB7A, CACHD1, ADGRV1, RAB32, GSTO1, CCR9, SUN1, NCK2, DENND1A, PUM2, ACSF3, CDK6, PRKAG2, CCDC24, PPFIBP2, CPA2, FBRSL1, LPCAT4, ACSL5, RGL2, MAP2K5, WDFY4, PIEZO1, CD1C, NLRP6, PI4KB, LTBP3, ISCA1, CYTH1, SLC23A1, NSMAF, DIP2C, CBX7, FAM114A1, CDYL, IQCN, TRPM6, AMZ1, UBR5, TMEM126B, TPO, HLX, NEURL1B, BABAM2, CD3G, KIF26B, PTDSS1, HAO1, STX18, CREB5, EXTL3, SMYD4, BICRA, CTSC, LAPTM4B, SHH, EEF2KMT, POMT2, ATP2B1, LSAMP, SF3B6, HLA-DRA, SCAND3, P2RY12, PDLIM1, EBF1, PINX1, BCL11A, RAB11FIP4, CTDSPL, TXLNB, RIPK4, TTC13, PTPN22, IFFO1, SNX3, TIE1, TSC22D1, SMAD6, ERC1, ZNF407, TAP1, CUL9, STX7, TXNDC11, LIMA1, KLHL6, EDC3, UPB1, CEBPB, DNMT3A, ATXN7, ASXL1, KCNE1, TKFC, ADGRB2, TERT, MECOM, GPR137B, ATP13A1, SLC25A34, ANKDD1B, FAM78A, CELSR1, CHMP4B, GNA12, KRT23, HKDC1, TOR1AIP2, EHD4, RTKN2, LRMDA, GPD2, P2RX1, GLIS3, CASD1, TCF7, RPS6KA2, SHMT1, SLC6A6, IL32, GPANK1, LINGO1, PIK3CD, SMYD3, MBOAT1, KCNJ3, ATP10A, RTN4, SNX29, PLAT, GIPC2, TOLLIP, HOXC4, ELMO1, ITPR1, TMEM109, GAL3ST4, MAN1B1, LPCAT3, RUNX1, SNX18, PLCG1, TRIM4, CUBN, ST6GAL1, CLRN2, EPOR, SPATS2L, MAD1L1, MBD6, DENND3, USP7, LPAR5, LMTK1, GNA14, ABI2, CCDC146, PRNP, KCNE3, ZNF771, NEDD4L, FRY, ADAM8, MICAL3, SPOCK2, ZBTB46, SPMIP2, PRKCH, PRUNE2, POFUT3, LCK, SECTM1, BAHCC1, EXOC2, RBM33, CASP7, KLF12, CASKIN2, HOXC10, RBBP4, CDC25B, COL6A3, ARFGEF1, A1CF, MIA2, SLC16A10, SMG6, RNF43, PEPD, MAMDC4, EXOC4, CHADL, RPH3AL, TSPAN3, CCDC102A, LTBR, CALCOCO2, MAP3K9, CORO1B, PHLPP1, MALL, KDM4B, DSN1, GRIK4, NHLRC2, UNC93B1, INPP5F, LIN7B, SSU72, PBX3, FGGY, TSPAN14, CD160, BMP2K, PHGDH, CD200, CEACAM20, CAPZB, PTPN4, PTGER2, IL40, MDH2, NOSIP, GRB7, ACTG2, ZBED3, APOLD1, TRIM8, LRRC27, SATB2, KCNN3, MGAT4A, MBNL1, MTDH, ESYT2
